Paper: PMC10157927
Gene lists read by software from the paper's tables and supplementary files (Rummagene). Names were converted to human gene symbols, whatever the organism studied; row order is not kept.

Column: 12920_2023_1512_MOESM3_ESM.xlsx-Muscle_Group_Comparisons_2_of_6-Additional_File_3; 12920_2023_1512_MOESM3_ESM.xlsx-Muscle_Group_Comparisons_2_of_6-Unnamed_7
Caption: all returning participant and group comparisons subjected to DGE analysis are available on OSF [**3**]  Supplementary Material 3
Genes (37): DNAH3, ARHGEF17, PATJ, ADAMTSL4, RBL1, POMT2, RTP2, LDAF1, SOX9, LIMK1, H3-3B, PHTF1, KIAA1958, NCS1, FILIP1L, BOK, PALD1, RPIA, GRAPL, ZFP36L1, IVNS1ABP, OCIAD1, CHD3, NAP1L4, CARS1, MRAP2, PDP1, ABCA7, RNMT, GPR162, KCNN2, MAP4K4, CALML6, LMBRD1, BBLN, SDC4, MS4A8

Column: 12920_2023_1512_MOESM3_ESM.xlsx-Muscle_Group_Comparisons_4_of_6-Additional_File_3; 12920_2023_1512_MOESM3_ESM.xlsx-Muscle_Group_Comparisons_4_of_6-Unnamed_7
Caption: all returning participant and group comparisons subjected to DGE analysis are available on OSF [**3**]  Supplementary Material 3
Genes (104): PPP2R3A, GGT5, AMER2, FRMPD1, CADPS, GLRX, DNAH3, ALDH1A3, PPM1H, ENC1, RPL29, LDLRAD3, ACADM, SCPEP1, RPL28, RPS15, SDC4, IGF1, CDCA7L, GPR37, MRAP2, NQO1, ALDH2, GUCY1B1, DIO2, CHSY3, MYH1, KCNIP3, RPLP1, SCUBE2, ZFP36L1, CTXND1, TCEA3, SNTB1, ADCY3, RPIA, NAV3, LMCD1, ALPK2, MMP3, CAPN6, VMO1, MOCOS, ACADSB, FILIP1L, PI16, PAIP2B, MPZ, DGLUCY, LDAF1, EHD3, ZNF853, FZD2, FHOD3, RPL18A, SEPTIN4, EPHA4, SBK2, FADS1, RUBCNL, ABCA7, KHDRBS3, MYO10, CRLF1, UQCRB, NCMAP, TMEM132B, BOK, PHKA1, MCF2L2, MRLN, NCAM1, KIAA0408, KCNMA1, COL27A1, SDC3, CHN1, SPATS2L, ACHE, TRAF4, RBL1, SLC16A9, SHISA6, TYSND1, NGFR, PLCE1, ABTB3, FYB2, CHRNA1, BTN2A2, ANK2, SLC19A2, CRISPLD2, COX6A2, PKP1, RPL27A, ARHGEF17, ARNT2, KRTCAP3, NPDC1, PCSK6, IVNS1ABP, LAMB1, PDGFD

Column: 12920_2023_1512_MOESM3_ESM.xlsx-Muscle_Group_Comparisons_6_of_6-Additional_File_3; 12920_2023_1512_MOESM3_ESM.xlsx-Muscle_Group_Comparisons_6_of_6-Unnamed_7
Caption: all returning participant and group comparisons subjected to DGE analysis are available on OSF [**3**]  Supplementary Material 3
Genes (17): RPL18A, CLIC4, NQO1, MMP3, GLRX, IGF1, CHRNA1, IVNS1ABP, MRAP2, MYH8, DNAH3, PPP1R15A, FAAH, MOCOS, AXIN2, LATS2, NCAM1
